Paper: PMC10600507
Source: Rummagene, which extracts columns of genes from supplementary tables. Genes are given as human symbols even where the study used another organism, and not in the table's order.

Column: MCO2-4-e401.nxml--Target
Caption: Table **4**  Target drug for treatment of non‐small cell lung cancer (NSCLC). 1EGFRVEGFKRASALK, ROS1, METALK, ROS1ALKALK, EGFRALK, ROS1, NTRKBRAFRETMETMET, ROS1, NTRKHER2NTRKPI3K
Genes (8): ALK, MET, EGFR, KRAS, BRAF, RET, VEGFA, ERBB2
